Paper: PMC5852877
Source: Rummagene, which extracts columns of genes from supplementary tables. Genes are given as human symbols even where the study used another organism, and not in the table's order.

Column: IJI2018-2859135.nxml--TLR
Caption: selection to recognize a few highly conserved structures shared by large groups of microorganisms (**Table 1**)  Ligands and immune cells expressing Toll-Like Receptors. Mo, monocytes; MΦ, macrophages, DC, dendritic cells; MC, mast cells; B, B lymphocytes; T, T lymphocytes; NK, NK cells; HSPs, heat shock proteins; HMGB1, high mobility group box 1; mRNA, messenger RNA; ssRNA, single-stranded RNAlocalizationTLR1/TLR2TLR2/TLR6TLR3TLR4TLR5TLR7TLR8TLR9TLR10/TLR2TLR10
Genes (6): TLR3, TLR4, TLR5, TLR7, TLR8, TLR9
